Gene lists read by software from the paper's tables and supplementary files (Rummagene). Names were converted to human gene symbols, whatever the organism studied; row order is not kept.

Genes (10): HHAT, NINL, DIPK2B, DOK6, PLSCR4, WDR7, ITPRID1, TMEM182, LINGO2, LOC102723475
Column: fonc-13-1264646.nxml--Genes
Caption: seven samples (57%). These findings demonstrated heterogeneous integration patterns at diverse genomic breakpoints ( **Table 2**)  Bioinformatic report of HPV integration events identified using long-read sequencingNINLRIN2, NAA20, CRNKL1, CFAP61DOK6PLSCR4GNAZ, RSPH14LINGO2DIPK2BTMEM182WDR7ITPRID1KCNE1BHHAT

Paper: PMC10616875
